Gene lists read by software from the paper's tables and supplementary files (Rummagene). Names were converted to human gene symbols, whatever the organism studied; row order is not kept.

Genes (10): JUN, PTGS2, TP53, CASP8, RELA, MAPK1, PPARG, MMP9, ESR1, AKT1
Column: ao4c01759.nxml-Table_2-top_10_in_network_ppi_txt_ranked_by_the_betweenness_method; ao4c01759.nxml-Table_2-Unnamed_7

Genes (10): JUN, PPARG, PTGS2, TP53, MAPK1, HNF4A, CYP1A2, ESR1, GSTP1, AKT1
Column: ao4c01759.nxml-Table_2-Unnamed_4

Paper: PMC11097187
